Paper: PMC5226538
Gene lists read by software from the paper's tables and supplementary files (Rummagene). Names were converted to human gene symbols, whatever the organism studied; row order is not kept.

Column: oncotarget-07-49677-s005.xlsx-Sheet1-Unnamed_1; oncotarget-07-49677-s006.xlsx-Sheet1-3_3_validated
Caption: via reporter assays, qRT-PCR or Western blotting. We did however assess 81 (7%) transcripts (**Supplementary Table S4**)
Genes (81): GNA13, RAC1, MYO5A, SNAI2, COX8A, STXBP6, CAMK2N1, RAB7A, ANO8, PRDX1, CDK4, APMAP, ATP5MC2, SLC43A3, GNE, ATP5F1A, STOM, ACTB, SNX2, AGER, SNAP29, EP300, REEP5, SYPL1, SRD5A3, TRIOBP, GPNMB, RAB5C, CDC45, DCAKD, UBLCP1, COX10, SKP1, XRCC1, SSX2, RAN, ANAPC13, CCND3, OSBPL9, PCNA, KCNIP3, GLYR1, BUB3, CTSD, TFDP1, SNX3, CYP4V2, SSX5, SSX4B, FASN, SSX3, ZNF134, NCDN, TFRC, LHFPL6, SSX4, MAD2L2, ZSWIM1, PPA2, ATP6V0D1, UQCRFS1, HACD3, ATP6V1A, FGFRL1, ORC5, SIGMAR1, ATP5PD, NCK2, SDHD, CDK2, NDUFAB1, SSX1, NDUFB11, GGH, PMP22, LAMP1, CCNA2, ATP5PO, MCM8, NDUFB5, ATP6V0E2

Column: oncotarget-07-49677-s008.xlsx-Sheet1-Gene_Symbol
Caption: Array (QIAGEN) which contained the pre-designed primer assays for all selected pull-down transcripts (n=83) (**Supplementary Table S7**)
Genes (89): CCND3, REEP5, GNA13, MCM8, ATP6V1A, ZNF134, RAN, SDHD, SYPL1, CDK2, SSX4B, TFRC, GNE, ATP5MC2, ATP5F1A, SRD5A3, TRIOBP, NCK2, ATP5PD, SNAP29, PRDX1, FSCN1, SLC43A3, CTSD, NDUFAB1, CDK4, SSX2, BUB3, LHFPL6, SNX3, MAD2L2, SNX2, SIGMAR1, APMAP, TFDP1, MYO5A, PMP22, ATP6V0D1, SNAI2, RAC1, SSX3, SSX5, UQCRFS1, RAB5C, B2M, MLPH, PPA2, RAB27A, RPLP0, NDUFB11, GLYR1, EP300, FGFRL1, HPRT1, KCNIP3, XRCC1, GGH, COX10, GAPDH, ATP6V0E2, OSBPL9, ANAPC13, GPNMB, LAMP1, TYR, UBLCP1, SKP1, NCDN, ZSWIM1, CYP4V2, CDC45, HACD3, STXBP6, COX8A, ACTB, SSX1, FASN, DCAKD, NDUFB5, RAB7A, ANO8, STOM, AGER, ATP5PO, ORC5, SSX4, CAMK2N1, CCNA2, PCNA

Column: oncotarget-07-49677-s003.xlsx-pull-down_genes-Unnamed_1
Caption: (Supplementary Figure S1). Obsolete and duplicate transcripts were removed, which left 1154 unique transcripts (**Supplementary Table S2**)
Genes (1067): PARVB, ODC1, SDHD, IFFO2, ANG, ZSWIM1, KAT6A, UCHL3, LANCL1, PFKP, EIPR1, TGM2, RIMOC1, SEC23B, MAEA, RCN2, PLTP, PCCB, BTBD1, ARK2N, PGAM4, UBLCP1, GMFB, USP21, SLC39A14, PROSER1, GRINA, XBP1, NOA1, NCOA4, TAF2, PRNP, PRICKLE4, PPP6C, PKNOX2, KATNAL1, ANKIB1, AVPR2, GOT1, SLC18B1, GLCE, MCM8, ZNF614, SLC23A2, ERAL1, DERL1, OAT, DMAC2, SNX3, TUBA1C, CEP41, SPRED1, ST3GAL5, SASH1, PGAP6, ZNF207, ABHD4, PTTG1IP, VIM, ZFHX3, ID3, SUPT4H1, ABR, SLC4A2, SPSB1, PPIF, G6PC3, HAX1, CTDNEP1, TMBIM4, SIAH2, ACD, GLB1, CSK, TECR, EFNB1, HACD2, SF3B3, UBE2L6, BUB1, SF3A2, EFTUD2, RABGGTA, CNPPD1, RAB11FIP1, RERE, SHQ1, GNAO1, SURF4, UBE2W, SLC66A3, RRAGA, FASN, SEC61G, SYDE1, ME2, SPCS3, TFDP1, MKNK2, SH3BP4, CLDND1, GSKIP, BOP1, MRPL13, AGO1, TMEM59, TAF9B, F8A1, SSR2, CSNK2A1, UBE2Q2, SMAD5, NTAQ1, RPL27, C1QBP, ETFRF1, PRRC2A, SENP5, COMT, GNB5, ATP5MJ, SH3BGRL3, VPS37A, OXA1L, MED31, SNX8, MTHFD1L, ASAP2, ADCY9, PHTF1, TRIOBP, LMBR1, PCBD1, GNPAT, BRI3, PRKRA, RPL18A, P3H2, FEM1A, FNDC3B, CNDP2, INSIG1, GABPB2, MLF2, RPS2, CLRN1, KDELR1, LDHA, WDCP, TMED5, RTL8C, COPE, OSER1, METRN, RUNX3, CENPA, MARS2, RPL23A, TMEM201, SPG21, WDR36, ARB2A, CHAF1B, PI15, CTXN1, WWTR1, TOM1, ARL8B, GMPS, LMBRD1, AGK, DDX47, NUP37, CKS2, RNF114, TFRC, SHARPIN, PLP1, SPP1, OSTC, FTL, ENOPH1, NIT2, NDC1, TUBGCP4, TMEM258, EXT2, DUT, SKP1, DESI2, TM7SF3, YIF1B, EDA2R, RAC1, SNX10, MMD, CHST14, YIPF4, PEDS1, CENPQ, DAD1, PLAGL2, MED6, RNASEK, ELK1, TM2D1, GNA13, PAK2, AP2S1, TPST2, EXD2, TMEM51, RPS7, ITGB5, CDIN1, LGMN, DUSP11, ATP6V0E2, ACLY, NLK, MAGED1, COPG1, ABCF2, DIMT1, CUL2, ST6GAL1, UBE2E3, PABPC1, PKM, KPNA2, SSX4B, PDXP, ISOC2, LRR1, RAD21, EIF4G2, CYB561A3, TIMP2, DCAF7, GABPB1, CCND3, CAP2, SH2B3, MED16, MCTS1, TBPL1, POLA2, CTSC, CNN2, VPS26C, FGFRL1, CREB5, PMP22, EIF1, GPI, TMEM177, TMEM138, RHOG, VAMP3, ARPC4, EFCAB14, MAGEA10, CDK4, PSMB8, TMX2, URM1, ATF2, SMIM29, BTBD2, MZT1, SRD5A3, ERGIC3, WDR18, CAV1, NAE1, CRTAP, POPDC1, CLDN12, CD81, ECD, MVB12B, NAV1, ST3GAL6, SIGMAR1, NIF3L1, RAI14, PAK4, OCRL, SLC71A2, ANXA5, NMD3, GNE, VKORC1, SCARA3, UBL3, CCNH, ME1, MGST3, C11orf24, UBE2G1, MTMR12, GNG4, TRAF7, KTI12, SSX5, GYG1, IFNGR2, IRS2, TMEM98, DDT, NOMO1, LARGE1, POMGNT1, TOMM34, MAP1S, SNX17, SLC25A5, MRPL3, FXYD5, IPO9, UBAP2L, EIF3K, COMMD9, GPM6B, CILK1, NEO1, RIPK2, BAG6, DCTN4, TFG, CEACAM1, GTF2A2, E2F8, MAD2L2, ACTRT1, MTPN, ADGRA2, TRMT112, PHLDA1, COXFA4, CTDSP2, RNF4, SPRING1, BZW2, SNX16, ERI1, RAB5IF, TIMM9, BTBD3, RPLP0, S100A11, EP300, YPEL5, ARF4, MSMO1, ARID1A, PLPP1, SDHB, FNDC3A, ALG8, CYB5R1, SLC25A3, NETO2, TMEM8B, TMEM254, NTPCR, CREB3L2, ATRAID, GOLPH3, SMG8, ATP5PD, YTHDF2, BOLA2, FEM1B, TSPAN14, TUBB, MGAT4B, PRDX3, CITED2, PSMG2, CYB5R3, DUSP14, PCNA, CKAP5, DOCK7, DAB2, PNKD, RARA, CRLS1, APRT, PLEKHB1, EIF4A1, RNF181, TUBG1, SLC43A3, CS, MYO5A, SEC22C, ADISSP, MIF, PORCN, PIP4P2, EIF3L, RIPOR1, SPRED2, ATIC, JAZF1, YWHAB, LHFPL6, VRK3, CCDC32, KLHL28, HSPB1, NPRL3, XPO6, RNH1, FAM222B, SLC1A5, ADAR, FASTKD2, MAPK1, RTL8A, UHMK1, ARPP19, SV2A, JTB, SIRPA, CSE1L, RMI1, TMEM167A, TMEM126B, FAM167B, PEMT, ACTN1, METTL9, ABHD12, ZNF362, TFAP2A, CLN3, CCNI, PTPN12, CNOT7, NCK2, PALB2, PRXL2B, LSM5, CMTM8, CDC16, FOXN2, PAM, TLE1, MTMR4, VEGFB, PSEN2, NIPSNAP1, ACOT7, TMEM131, GNAI2, GNPDA1, TBC1D13, CD276, XXYLT1, SRSF8, CDS2, AIMP2, TMEM64, LARP4B, CASP2, ATP5MC2, RAB1B, XRCC1, LRRC28, RFC3, ANKS1A, TFAP4, NEMP1, CDC25B, DNAJC10, TIMM17B, SRPRA, MYC, ST7, NUP62, RPIA, CMTM7, PPP1CA, MATCAP1, GGH, FGD1, MCM5, CTDSP1, MBNL1, SIN3A, TMEM60, KATNB1, TMEM268, BUB3, MRPS6, MRPS30, PGK1, GLUD1, CHCHD10, APMAP, SLC35A5, CYSTM1, DDIAS, PTGES, FOS, ATP5F1A, FBXL18, ALDOC, MRPS2, ATP1B3, TLCD3A, BRWD1, MPV17, KAT2B, ATG9A, TBC1D7, SLX1A, SH3D19, CDCA5, ACP1, NEU1, RTN3, SLC35A4, SMARCB1, FKBP1A, MRPL47, ADCY1, PCBP1, CISD1, PYGB, GLTP, ATP6V1B2, RAE1, CASC3, SLC39A1, QPCT, AKR7A3, ATAD1, TMEM158, RBMS1, KIF1B, PAQR3, DEDD2, STXBP6, SH3BGRL, SLC31A1, ITGA5, NMNAT2, CPD, COPS7B, SPCS1, FASTKD3, TUBB3, GASK1B, PEPD, ORC5, FAM167A, DDR1, NPTN, DEPDC1B, NOL11, MRPS18B, LAMP1, KXD1, STK26, PDK3, B4GALT3, EIF1B, SERINC3, PGRMC1, ACTB, RBBP9, NCALD, FDFT1, SC5D, B2M, NUP205, SNAP29, YARS2, GPN1, MMADHC, LYPLA1, DPH3, HADHB, STMN1, PPA2, LYRM4, FAXDC2, NDUFB11, CD58, RPS3, CBX4, FAM117B, EPAS1, INVS, TYMS, PAICS, COPB1, LCLAT1, EEF1A1, COX16, MAGEA12, FGF2, MED30, C8orf33, TULP3, BRD3OS, ZMAT5, DYNLRB1, FOXD1, HDAC4, CNOT8, MAD2L1BP, PRPS2, S100PBP, SMARCD1, BLOC1S4, FBXO7, NDUFS4, PSMA5, STK40, TBC1D4, TMEM209, LGALS3BP, SLIRP, CUTA, MEMO1, TMBIM6, TALDO1, PIGT, TEFM, RPS6KA4, EIF4EBP2, IDS, LAPTM4B, COX8A, C1orf174, PSME4, NOC4L, SF3B4, CSTB, TSPAN10, TRIM4, MDH1, FAAP20, STAM, CHCHD2, BTG3, LRRC58, MRPL10, RGL1, TK1, PATL1, PPT1, COX6A1, PPP2CA, ARMC10, INTS3, COX7C, FEZ2, LRRC42, TSPO, EIF2B1, DACT3, MALSU1, PSMB2, MEN1, SYPL1, BAIAP2L1, SLC35C1, ESCO2, MARCKSL1, TMEM97, FBXL20, GIPC1, NDUFAB1, IPO4, RER1, GLMP, ADIPOR1, DHX15, AK2, DDAH1, SNAI2, FBXO28, METAP1, ATP5PO, SRP9, ATP6V1A, CHN2, NOP10, BFAR, ATP6V0D1, SHMT1, TOMM6, LYRM7, CREG1, POM121C, LEF1, ANKRD33, LAMP2, SLX1B, MED29, ETV4, KIAA1191, CKMT1A, SCMH1, HIGD2A, RPL9, CDC45, TSPAN6, TOR1AIP1, ADNP2, PRPF8, RPS9, UBE2E1, UTP4, STXBP1, MAGEA6, GBA1, ACTG1, LRP10, AKIRIN2, PTPN1, PRPS1, PARD6G, EOGT, FOXJ3, ATG2A, DONSON, PACC1, HSPBP1, SLC9A1, GLYR1, BRPF3, ADNP, ZNF281, ENTREP3, EIF3M, C6orf62, FAABTP, ARL6IP1, ZNF581, ESYT1, JAM3, ACVR1, CDK2, PEX11B, UNG, TMEM69, LDAH, DNTTIP1, NAXE, NCDN, ATOX1, TNFRSF21, NSMCE4A, CD164, TOPBP1, TSC22D4, NPEPPS, TMEM230, WASF3, CAMK2N1, SEMA6A, TUBA1A, SNX2, CYP20A1, PUDP, CPNE3, GTF3A, PKMYT1, ATP13A2, SAMM50, WASHC5, STK24, PSMA1, VPS25, BCL2L1, SLC2A1, VGF, COTL1, ANAPC1, GAMT, ATP5F1C, PABPC4, TFB2M, COPS8, CLPTM1, TPST1, SUPV3L1, MRPL4, TMEM165, BABAM2, CYP4V2, ARCN1, ADGRG1, VWA5A, IARS1, SELENOM, RPS18, GNS, ETV5, CTSA, NDUFAF3, SDCBP, ITM2C, RAB7A, SPRY1, MEF2C, MBNL2, MAP2K2, LY6E, SNUPN, PTGES3, HDDC2, CAPZB, CCNG1, STOM, EIF3F, SRGAP2, NRDC, TRIM28, ATP6V0B, GUCD1, ECHS1, PSMC6, NPM3, MRPL12, NRP2, PELI1, HCFC1, HMGA2, CD59, OSBPL9, ANO8, RHBDD2, AKR7A2, DYM, LYSMD2, RPS5, DAZAP2, PSMB4, UBE4A, CHRAC1, LPP, MYPOP, DNAJB5, IDH1, URB2, SAMD4B, TCF12, AKR1B1, SNRPG, PPP4R1, SPTLC1, ACY1, POP5, TRIP13, CYFIP2, VANGL2, ZDHHC18, CTSD, NBL1, PPT2, PRR32, REEP5, PSMD14, BCKDK, PXN, MAPK3, TRIM33, RABGAP1L, RHPN2, STARD7, DEGS1, TRIB3, RBM22, FOXN3, UBXN11, ATP1B1, NMB, CKB, IFITM3, GDI1, TRIB1, HTRA1, COX10, WDR1, ARHGAP1, USP42, ECT2, NT5C3A, TMEM184B, POLR2A, GCLM, C5orf22, DDI2, UQCRFS1, COMMD2, SSX4, RNF144A, MAVS, TXNIP, SMPD1, MCM6, AGER, PRR3, IL1RAP, SRPX, RHBDF2, XPNPEP1, CLEC16A, SS18L2, ARL2BP, GAPDH, SF3B6, RAN, ZNF134, CKS1B, CNOT3, NT5DC1, TIMP1, SATB2, EDEM1, ATMIN, SLC39A3, CAPNS1, PRMT2IP, DLL3, CERS2, HSD17B12, PCNX4, ZFAND3, TMEM243, CANT1, CST3, LRFN3, SCYL1, CD151, SGK1, TGFBR2, ITM2B, ARF1, PLAT, PRDX1, MBOAT7, KCTD6, FRMD6, AGPAT1, HMGA1, SEPTIN6, CD44, USB1, UBE2J1, WBP2, NDUFB5, CNNM3, MGRN1, WSB2, B3GNT6, ITPRIP, FN3KRP, PIGY, EXTL2, DNAJC15, SLC5A6, CSNK2A2, AGAP1, ARID2, RNFT2, BTG1, SLC7A1, RMC1, HADH, UBA1, RPS13, TUFM, CTSH, NAV2, TSC22D1, SINHCAF, FCMR, RNF24, GLS, TTL, DCAKD, RAVER1, EDNRB, FHL2, AADAT, CLIP3, ACO2, FIBP, SSX1, HIPK2, MED20, APOO, MYO1C, MTCL2, APEX2, ANKRD34A, SSX3, ANAPC13, BCAT2, HACD3, RFX7, DIP2B, CLNS1A, UBE3C, LIMS1, PRDX4, MCM2, ZNRD2, ABHD2, ATP6AP2, SNX27, SACK1D, SPATC1L, SCAMP3, DEPDC1, HPS3, DGUOK, SSX2, TMEM106B, AGTRAP, SPRY4, DSG2, PTPA, HDGF, ABHD6, NHERF1, BCOR, TAB2, DNAJB1, VDAC1, PON2, TMEM248, KCNIP3, PTRHD1, TMEM14A, WDR83OS, GPR137B, SLC3A2, CNIH1, HSPA14, LITAF, RPS29, PLSCR1, FOXRED2, ALDOA, DOLPP1, PGAM1, BACE2, GOLT1B, NR2F2, HLA-A, FASTKD1, GPNMB, CCNA2, AAAS, DTD2, RPL10A, RAB5C
